Paper: PMC13316352
Gene lists read by software from the paper's tables and supplementary files (Rummagene). Names were converted to human gene symbols, whatever the organism studied; row order is not kept.

Column: mmc8.xlsx-Top51-0_1_of_gRNA-SIV_R1_0_01
Genes (32): ACSM5 APOA1 ATP6AP2 ATP6V1F BEND6 CCND1 COASY EIF4EBP1 ELOVL7 GLOD4 GNL3 HECW1 INSC KLHL18 NPPC OR3A2 PHKG2 PWP1 RAB32 SPATC1L ST18 STK35 STRBP TEC TNIP1 TP53BP2 TREM1 TTC21A TTC28 WDR7 ZNF536 ZNF668

Column: mmc8.xlsx-Top51-0_1_of_gRNA-SIV_R2_0_01
Genes (39): ADAM8 ADAMTS17 ADD1 AMDHD1 AMOT ARVCF ATG14 ATP6AP2 ATP6V1F BEND6 BTNL9 C16orf78 CALR CFAP61 CLPSL2 CPSF7 CRIM1 DMD DROSHA EFNA5 EMC7 ETNK2 FUZ GGCX ITGB3 LYZL4 OR6A2 PAEP POLR1A PRMT9 RBM6 SLC22A14 SLC35A1 SPART STK11 TASOR2 TRIM27 WDR7 ZFYVE21

Column: mmc8.xlsx-Top51-0_1_of_gRNA-SIV_R3_0_01
Genes (39): ADAM8 ADAMTS17 ADD1 AMDHD1 AMOT ANGEL1 ARVCF ATG14 ATP6AP2 ATP6V1F BEND6 BTNL9 C16orf78 CALR CFAP61 CLPSL2 CPSF7 DMD DROSHA EFNA5 ETNK2 FUZ GGCX ITGB3 LYZL4 OR6A2 PAEP POLR1A PRMT9 RBM6 SLC22A14 SLC35A1 SPART STK11 TASOR2 TMEM259 TRIM27 WDR7 ZFYVE21

Column: mmc8.xlsx-Top51-0_1_of_gRNA-SIV_R4_0_1
Genes (39): ADAM8 ADAMTS17 ADD1 AMDHD1 AMOT ANGEL1 ATG14 ATP6AP2 ATP6V1F BEND6 BTNL9 C16orf78 CALR CFAP61 CLPSL2 CRIM1 DMD DROSHA EFNA5 EMC7 ETNK2 GGCX ITGB3 LYZL4 MAGED4B OR6A2 PAEP POLR1A PRMT9 RBM6 SLC22A14 SLC35A1 SPART STK11 TASOR2 TMEM259 TRIM27 WDR7 ZFYVE21

Column: mmc8.xlsx-Top51-0_1_of_gRNA-SIV_R5_0_1
Genes (38): ADAM8 ADAMTS17 ADD1 AMDHD1 AMOT ANGEL1 ATG14 ATP6AP2 ATP6V1F BEND6 BTNL9 C16orf78 CALR CFAP61 CLPSL2 CRIM1 DMD DROSHA EFNA5 ETNK2 GGCX ITGB3 LYZL4 MAGED4B OR6A2 PAEP POLR1A PRMT9 RBM6 RWDD4 SLC35A1 SPART STK11 TASOR2 TMEM259 TRIM27 WDR7 ZFYVE21
